Paper: PMC4829580
Gene lists read by software from the paper's tables and supplementary files (Rummagene). Names were converted to human gene symbols, whatever the organism studied; row order is not kept.

Column: fcell-04-00030.nxml--FGFs
Caption: signals include FGFs, bone morphogenetic proteins (BMPs), and Wnts (Calmont et al., 2006; Tremblay, 20**1**)  Roles of paracrine/endocrine FGFs in the liverPARACRINE FGFsFGF8FGF10FGF7FGF9FGF5FGF17FGF18ENDOCRINE FGFsFGF15/19FGF21
Genes (8): FGF10, FGF17, FGF18, FGF21, FGF5, FGF7, FGF8, FGF9
